Paper: PMC11395236
Source: Rummagene, which extracts columns of genes from supplementary tables. Genes are given as human symbols even where the study used another organism, and not in the table's order.

Column: ijms-25-09333.nxml-Table_2-Genes
Genes (5): CCND1 GAPDH MDM2 THBS1 TP53
